Source: Rummagene, which extracts columns of genes from supplementary tables. Genes are given as human symbols even where the study used another organism, and not in the table's order.

Genes (57): NR1H4, NELFE, MYC, AS3MT, ATPSCKMT, NIBAN2, CARNMT1, BAZ2A, NTMT1, NSUN7, ATF7IP, BTG2, SAMTOR, MTERF4, BUD23, BRCA1, NDUFAF7, MTF2, NSUN6, BEND3, AHCY, MTRR, ARID4A, NSD2, MTR, NSUN5, HEMK2, NNMT, ASMT, ASZ1, ANTKMT, NSUN3, ALKBH8, MTO1, NSUN2, BCOR, NSUN4, NSD3, BRD4, CARM1, BHMT, ATRX, MYB, MRM3, NDUFAF5, MTHFR, MTA2, CAMKMT, AUTS2, BCDIN3D, NSD1, ASH2L, DCPH1, NOP2, ASH1L, BHMT2, ASMTL
Column: Table1.DOC-0-AASS
Caption: Click here for additional data file

Genes (59): PHF1, DOT1L, CHTOP, PARP1, PCIF1, PRDM11, COMTD1, PICK1, PIWIL2, PRDM1, PLD6, PRDM10, PAGR1, COMT, CREBBP, DPPA3, PAF1, PHF19, CTR9, DPH5, PRDM14, CTNNB1, CMTR1, PAX5, CTCFL, PCMTD1, PPM1D, DDX4, PIH1D1, CMTR2, PIWIL4, DIMT1, CTCF, PAXBP1, PRDM16, CYP1A1, CYP1A2, DNMT3A, PIK3CA, COQ5, PRDM15, PEMT, OGT, DMAP1, PAXIP1, CSKMT, CHD5, PCMTD2, CXXC1, COQ3, PNMT, DNMT3L, DPY30, PRDM13, DNMT1, PRDM12, PCMT1, DNMT3B, COPRS
Column: Table1.DOC-0-CBLL1
Caption: Click here for additional data file

Genes (57): ETF1, FBLL1, FAM86B1, PRMT9, EMG1, PRMT7, PRDM8, FBL, FKBP6, RBBP5, RIF1, RAMAC, FDXACB1, PYGO2, ETFBKMT, PRDM5, ECE2, PRDM9, TSLIG3B, DYDC2, EEF1AKMT1, RAB3D, PRMT2, PRMT3, RAB6A, EED, EZH1, PRDM4, RRP8, TSLIG3A, EEF2KMT, METTL25B, PRDM6, EHMT2, EEF1AKMT2, PRDM7, EZHIP, PRMT8, PWP1, METTL13, RBM15B, PRDM2, RNF20, PRMT5, EEF1AKMT4, EEF1AKMT3, RBM15, FAM86B2, EZH2, RNMT, EHMT1, FBXO11, EEF1AKMT4-ECE2, RLF, PRMT6, PRMT1, PRORP
Column: Table1.DOC-0-DYDC1
Caption: Click here for additional data file

Genes (59): SETD9, SMARCB1, SPI1, SETD4, SNRPB, SMAD4, JARID2, HNMT, SMYD5, GNAS, SPOUT1, GNMT, HELLS, SETD7, H1-5, SNW1, GAMT, INMT, SUPT6H, SETD1B, FTSJ3, SMYD1, GATAD2A, KDM1B, SIRT7, SMYD2, SETMAR, GFI1, STPG4, SETD3, HEMK1, GTPBP3, GSTO1, SETD6, GRHL2, HSD17B10, SPOCD1, ICMT, SMYD3, HENMT1, SETDB2, SETDB1, GCG, SIRT1, KDM4D, KDM1A, SETD5, RTF1, KDM3A, IWS1, GATA3, SNRPD3, H1-8, SETD1A, GSK3A, GSPT1, SETD2, SMYD4, FTSJ1
Column: Table1.DOC-0-FOS
Caption: Click here for additional data file

Genes (57): MECP2, TRIM28, MAT2A, MAT1A, KMT2B, TRMT10A, KMT5C, LCMT1, TRDMT1, TET2, SUV39H2, MACROH2A1, MEPCE, TEX15, TDRKH, MECOM, METTL15, MAT2B, TDRD5, TRMT1, TRMO, KMT2D, MEN1, TARBP1, TYW2, TRMT10B, TET3, MBD2, METTL1, KMT2E, SUV39H1, TDRD12, TFB1M, MBD3, LARP7, KMT5B, THUMPD3, TDRD9, THADA, TRMT11, TET1, LCMT2, TGS1, KMT5A, TRMT112, KMT2C, METTL14, TRMT10C, LRTOMT, MAEL, THUMPD2, SUZ12, TPMT, NTMT2, TDRD1, TFB2M, KMT2A
Column: Table1.DOC-0-KDM6A
Caption: Click here for additional data file

Genes (54): MRM2, METTL18, TRMT6, ZNF304, MIS18A, TRMT9B, METTL8, MOV10L1, METTL24, METTL21A, WT1, TTLL12, TMT1A, TRMT13, MPHOSPH8, METTL17, TRMT1L, ZFP57, ZMPSTE24, WDR82, METTL3, MRM1, WDR4, TRMT5, ZCCHC4, ZNF335, METTL22, METTL4, TMT1B, SKIC8, METTL5, TRMT2B, MGMT, WTAP, WDR5, TRMT44, TYMS, VIRMA, TRMT2A, VCPKMT, MORC1, WDR5B, METTL2A, METTL23, TYW3, TRMT61A, METTL21C, ZNF274, MLLT6, METTL6, METTL25, METTL2B, TRMT61B, ZC3H13
Column: Table1.DOC-0-METTL16
Caption: Click here for additional data file

Paper: PMC8924039
